Paper: PMC12127770
Source: Rummagene, which extracts columns of genes from supplementary tables. Genes are given as human symbols even where the study used another organism, and not in the table's order.

Column: JEX2-4-e70056.nxml-TABLE_3-Protein
Genes (19): ALCAM, CD163, CHI3L1, CHIT1, COL1A1, CPA1, CPB1, CTSD, CTSZ, CXCL16, EGFR, EPHB4, FAS, HSPG2, LTBR, SCGB3A2, SELP, TFPI, TNFRSF14
